Paper: PMC11007102
Source: Rummagene, which extracts columns of genes from supplementary tables. Genes are given as human symbols even where the study used another organism, and not in the table's order.

Column: fgene-15-1381174.nxml-TABLE_4-Gene
Genes (5): ATP6V1C2, FOXI1, ATP6V0A4, ATP6V1B1, SLC4A1

Column: fgene-15-1381174.nxml-TABLE_7-Gene
Genes (5): MAGED2, SLC12A1, CLCNKB, BSND, KCNJ1

Column: fgene-15-1381174.nxml-TABLE_10-Gene
Genes (10): MOCS2, SLC22A12, SLC2A9, XDH, ZNF365, HPRT1, APRT, PRPS1, MOCOS, MOCS1

Column: Table1.docx-1-Gene
Genes (9): FAH, VPS33B, VIPAS39, TRNT1, LCT, CTNS, RRM2B, ATP7B, ALDOB

Column: Table1.docx-2-Gene
Genes (5): CACNA1H, WNK4, CYP11B1, KCNJ5, CLCN2

Column: Table1.docx-3-Gene
Genes (6): CDKN1B, RET, GCM2, MEN1, GATA3, CDC73

Column: Table1.docx-4-Gene
Genes (12): VDR, GNAS, ALPL, FAM20A, CFTR, ADCY10, GEMIN4, CDKN1C, PIGT, CLDN2, PIK3R1, MPV17

Column: Table1.docx-6-Gene
Genes (8): SLC6A19, SLC36A2, G6PC1, SLC1A1, OPLAH, FUT8, CLPB, HGD

Column: Table1.docx-7-Gene
Genes (6): ALG5, PKHD1, PKD1, PKD2, DNAJB11, GANAB

Column: Table1.docx-8-Gene
Genes (6): HSD11B2, ZNF687, PAX2, CLDN10, EMC10, STRADA

Column: Table1.docx-9-Gene
Genes (16): GNB2, AMMECR1, ATP6V1E1, FGF23, MYL9, GAD1, TMEM67, SRCAP, MTM1, ROR2, BSCL2, IFIH1, SLC45A1, CHST14, ATIC, AGPAT2
